Paper: PMC10058215
Source: Rummagene, which extracts columns of genes from supplementary tables. Genes are given as human symbols even where the study used another organism, and not in the table's order.

Column: ijms-24-05870.nxml--Primers_Name
Caption: was quantified as the internal control. The primers used for RT-qPCR are listed in **Table 5**  Primer sequences for rat target genesPDCoV-NIRF7IRF3RIG-IIFN-αIFN-βGAPDHNR3C2BCHEPTGS2IL-6
Genes (8): BCHE GAPDH IL6 IRF3 IRF7 NR3C2 PTGS2 RIGI
